Paper: PMC6425566
Source: Rummagene, which extracts columns of genes from supplementary tables. Genes are given as human symbols even where the study used another organism, and not in the table's order.

Column: 13578_2019_Article_289.nxml--Protein
Caption: to the mitochondrial membrane. These contact sites are called mitochondria-associated ER membranes (MAMs) (Fig. **1**)  MAMs proteins involved in tumorigenesis and tumor progressionAKTBCL-XLBCL-2MFN-2PMLPP2APTENTP53PERK
Genes (6): PTEN, PTPA, EIF2AK3, PML, AKT1, TP53
